Paper: PMC8029980
Source: Rummagene, which extracts columns of genes from supplementary tables. Genes are given as human symbols even where the study used another organism, and not in the table's order.

Column: Table_2.xlsx-Blad1-Supplementary_Table_2_Overview_antibodies_used_for_MILAN_and_multiplex_ELISA_panel_NA_not_available_IHC_immunohistochemistry
Caption: Click here for additional data file
Genes (40): BCL6, CCL18, CD163, CD1A, CD2, CD248, CD27, CD274, CD34, CD4, CD5, CD68, CD69, CD8A, CLEC4C, CR2, CXCL13, FCER2, FCGR1A, FOXP3, HAVCR2, IFNG, IL10, IL13, IL17A, IL4, IL6, IRF4, IRF8, LAG3, LYZ, NCAM1, PAX5, PECAM1, PRDM1, S100B, SDC1, THBD, TNF, TNFRSF4

Column: Table_6.xlsx-Blad1-Unnamed_1
Caption: Click here for additional data file
Genes (27): AIM2, ALOX5, APOL1, BHLHE41, CAPG, CIITA, CTSS, CYTIP, DSC3, DSP, FMO2, HLA-DPA1, HLA-DPB1, HLA-DRB1, KIR2DL4, MYOM1, PLA2G4A, POPDC1, PRKCB, RASSF2, RASSF6, SNCG, STAC3, SYTL3, TINAGL1, TLR10, WIF1

Column: Table_7.xlsx-Blad1-Unnamed_1
Caption: Click here for additional data file
Genes (28): BATF, ELF3, ERG, ETS1, FOS, GRHL2, IKZF1, IRF1, IRF4, JUN, JUND, KLF4, LYL1, NFKB1, PAX5, POU2F2, RELA, RELB, RFX5, RFXAP, SMAD3, SP1, SPI1, SPIB, STAT1, STAT2, TBX21, USF1
